Paper: PMC11310127
Source: Rummagene, which extracts columns of genes from supplementary tables. Genes are given as human symbols even where the study used another organism, and not in the table's order.

Column: fonc-14-1402350.nxml-Table_1-SF
Genes (22): ACTN1 ALYREF CD44 CTNND1 ESRP1 ESRP2 EXOC7 FAS JUP MACF1 NONO NUMB PKM PTBP1 RBMX SRSF1 SRSF3 TIA1 TIAL1 TK1 TPM1 ZEB1
